Gene lists read by software from the paper's tables and supplementary files (Rummagene). Names were converted to human gene symbols, whatever the organism studied; row order is not kept.

Genes (74): BCL2L11, EYA1, ATF3, TIAM2, CLDN23, RFTN2, NR4A1, ARHGAP20, ZC3H12A, IRF1, CCL2, HAS3, SLC40A1, PRAG1, DEPP1, IL7, RUNX1T1, CSRNP1, N4BP2L1, CXCL3, RASD1, FOSB, EGR3, ACKR3, ST8SIA1, BDKRB1, PRICKLE1, EGR1, CXCL2, FAM110B, BMP4, EBF1, EPHA5, GAB1, BIRC3, NFASC, KANSL1L, BCL3, EGR2, AMOTL2, NCOA7, SERTAD4, JUN, KLHL24, HK2, TNFAIP3, IER2, HES1, OSR2, TOX, PIM1, MAP3K8, ARL4C, IER3, BTG2, ID4, ZFP36, FOS, SASH1, MAFB, GDF15, EBF3, JUNB, GATA6, NUAK2, CXCL1, PTGS2, TRIB3, PDK4, IL6, TNFRSF11B, SEMA6D, CREBRF, FAXDC2
Column: SCI2016-1301608.nxml--Genes
Caption: microarray analysis revealed that DEX treatment upregulated ITGA5 (Table 2) and its downstream target PIK**3**  Genes downregulated in hBMSCs by DEX treatment. Human genes downregulated by at least threefold in hBMSCs treated with DEX for 6 h at P5 compared with nontreated cellsEGR2CXCL1EGR1CXCL2ATF3EGR3NR4A1IER3SERTAD4FOSFOSBCXCL3ZC3H12AIL-8GDF15IL-6MAP3K8BTG2SEMA6DPTGS2HES1HAS3NCOA7EYA1JUNBC10orf10PIM1ST8SIA1C5orf41KLHL24JUNBCL2L11EBF3NFκBIZAMOTL2TOXNUAK2SASH1SLC40A1CCL2ID4FAM110BAXUD1BCL3ARL4CIER2RASD1OSR2GAB1TNFAIP3PDK4BMP4BDKRB1IRF1N4BP2L1ARHGAP20NFκBIACXCR7RFTN2PRICKLE1TIAM2BIRC3C5orf4GATA6CLDN23TNFRSF11BC2orf67TRIB3EBF1PRAGMINMAFBZFP36IL-7RUNX1T1HK2EPHA5

Paper: PMC4736961
